Paper: PMC12071504
Gene lists read by software from the paper's tables and supplementary files (Rummagene). Names were converted to human gene symbols, whatever the organism studied; row order is not kept.

Column: ijms-26-03947.nxml-Table_1-Key_Target_Gene
Genes (5): CD33 HBP1 KRAS SIRT1 SMAD2
